Paper: PMC11543987
Gene lists read by software from the paper's tables and supplementary files (Rummagene). Names were converted to human gene symbols, whatever the organism studied; row order is not kept.

Column: 41598_2024_78602_MOESM1_ESM.docx-5-Target
Genes (5): IL5RA, IL3RA, CCR3, PTPRC, CD69
